Paper: PMC12027297
Source: Rummagene, which extracts columns of genes from supplementary tables. Genes are given as human symbols even where the study used another organism, and not in the table's order.

Column: ijms-26-03639.nxml-Table_4-Transcription_Factor
Genes (8): AR DLX1 ERG FOXA1 SMAD3 SNAI2 TCF4 TP53
